Source: Rummagene, which extracts columns of genes from supplementary tables. Genes are given as human symbols even where the study used another organism, and not in the table's order.

Genes (9): BPI, CELA1, FOXP3, GAPDH, IL10, IL12A, IL2, IL4, IL5
Column: 12917_2019_Article_1837.nxml--Gene
Caption: was performed with commercial gene expression assays (Life Technologies, Thermo Fisher Scientific Inc.) (Table **2**)  Gene and commercial references from gene expression assaysIL-2IFN-γTNF-αIL-12AIL-10IL-4IL-5FOXP3Nos2Arg1CELA1BPIGAPDH

Paper: PMC6427889
